Paper: PMC11364923
Gene lists read by software from the paper's tables and supplementary files (Rummagene). Names were converted to human gene symbols, whatever the organism studied; row order is not kept.

Column: IJB-22-e3863.nxml-Table_1-Target
Genes (8): RUNX2, KLF4, ADIPOQ, POU5F1, GAPDH, NANOG, LIN28A, SOX2
